Paper: PMC5849176
Source: Rummagene, which extracts columns of genes from supplementary tables. Genes are given as human symbols even where the study used another organism, and not in the table's order.

Column: oncotarget-09-12812.nxml--Nearest_coding_gene_gene_effected
Caption: intergenic regions, while 29 resided in either long noncoding RNAs or protein coding genes. Rs765233**1**  Functional information of 21 risk alleles identified to be associated with aggressive PCaLDAHVGLL3/CHMP2B/POU1F1BMPR1BTET2ARRDC3/LUCAT1SLC22A3JAZF1LMTK2POU5F1B/MYCDAB2IPMSMBMYEOV/DUSP6MMP-7FLT1HNF1BKLK3/KLK2KLK3
Genes (12): SLC22A3 DAB2IP LDAH MSMB MMP7 TET2 LMTK2 HNF1B BMPR1B JAZF1 KLK3 FLT1
